Paper: PMC6279829
Source: Rummagene, which extracts columns of genes from supplementary tables. Genes are given as human symbols even where the study used another organism, and not in the table's order.

Column: 41598_2018_35968_MOESM2_ESM.xlsx-Supplementary_Table_1-Unnamed_0
Caption: Supplementary Data Set
Genes (26): ITGB4 TMEM154 IGF2BP3 SERPINE2 ST8SIA4 AKAP13 PPP2R2C ALDH3A2 SLCO4A1 FLRT2 FSCN1 DUSP4 FZD8 SEMA4B SASH1 PCDH20 CADM1 MMP1 SOX4 EREG CEMIP2 PHGDH SEL1L3 KLF9 PHLDA2 SERPINB5

Column: 41598_2018_35968_MOESM2_ESM.xlsx-Supplementary_Table_2-Unnamed_0
Caption: Supplementary Data Set
Genes (38): ID4 SIAH2 SOX4 LRG1 FOXA2 ROCK1 MERTK RB1 NOS3 TNC IGF1R DKK1 TCEAL9 PAX6 BRCA1 FMN2 PARP1 BCL2L2 TFF2 FMNL3 CRKL RASA1 RUNX2 PLAUR BIRC5 CXCR4 SOX17 GRM4 ZEB2 EPN2 SP1 POU5F1 MYC TRIM29 DAAM2 ESR1 PTPRN2 MAPK1

Column: 41598_2018_35968_MOESM2_ESM.xlsx-Supplementary_Table_3-Unnamed_0
Caption: Supplementary Data Set
Genes (1724): RPS12 SLC3A2 A4GALT NME4 MAP7D1 MICALL1 FOXP1 PTX3 IP6K1 H1-10 ID2 TTLL12 NEDD9 MIDN AURKAIP1 MTLN TMUB1 DAGLB ZNF574 HAGH CYB561A3 SMG5 ATF5 CRACR2B YIF1B ID1 REPIN1 DYNLL2 ADM5 RRP9 SERPINB10 H2AJ GJA3 SDF2L1 SIPA1 SLC25A27 PSMB10 ANKMY2 HDAC5 DPH1 LIN7A FGFBP3 STK11 DENND10 CLTB CDKN1A CYC1 CFAP20 SYNPO VDR P2RY2 CDH4 TMEM147 SERP1 RBPMS CD68 UBL7 PLA2G15 HSD17B10 UQCRC1 MCAT DGCR6L BCAR1 FOXK1 RPS15 AP5S1 FGFRL1 FDXR LSR ISG15 RPL36 POLR2L ISG20 PIP5K1C NR1H2 RPS6KA4 SLC45A1 TLE5 COA4 SPNS1 LPAR2 OPA3 PLPPR2 TMEM115 SMUG1 TCAP AJM1 DNAAF11 ICAM2 MRPL1 EMP3 SLC38A10 GPS1 CNIH2 MISP ZNF653 INF2 CLCN7 MKNK2 AAMDC SH3D19 PKN1 CYB5D2 INSIG1 SCYL1 TBX1 DHRS13 GSK3A CEP162 TAF6L ZSCAN18 IFI35 RIN3 UBALD2 ROBO4 CLU FGF1 CYCS TBC1D25 ARFGAP1 CAPNS1 IRX3 MAD2L2 STOML1 ZDHHC12 GPC1 C5orf63 GALK1 ZNHIT2 VAC14 LIMD2 TRMT1 FBL ABHD14B CCDC107 INTS11 SDC2 HSF1 CCDC85B SLC33A2 MUTYH CCDC102A TIMM50 TMEM70 MTG2 PPP1CA PLLP TNK1 TOB2 XAGE1B C19orf33 ARLN SF3B4 SHISA5 PDE8A CCDC22 SLC7A5 GNG5 CCDC50 NFIC TEDC2 NCF2 NDUFA1 SNRNP35 SIVA1 BEX2 ZDHHC16 MMADHC ATG9A TRAF4 BOK KLHL26 MED15 HECA TM7SF2 LAMTOR4 SLC66A2 TRIM8 VPS37C TOM1 PLA2R1 LSM4 FAM50A DYRK1B RRP1 TMEM39B FSCN1 KRT85 RRS1 PTRH1 FHL2 C8orf82 PSMB5 FLII TAGLN2 TMEM161A IKBKG ZFTRAF1 IFITM1 FBRSL1 TMED9 RUSC1 RNASEK PMF1 LRFN3 FAAP100 CSNK1G2 CHRNA1 SUMO3 KISS1 SHROOM1 TXNIP LAT TNFRSF6B DDA1 JMJD8 AP1B1 MAP1S SRM EHD2 CXXC1 GATA2 SCAMP4 EIF6 PEX16 TUBB6 TBC1D22A EXOSC4 WDR54 ZNF503 ADIRF FKBP2 EPB41L4A PCIF1 BORCS6 MON1A PPP1R16A RTL8A SAC3D1 BET1L CPSF4 MAP3K7CL RAB11B EHD1 ZNF557 SNX12 SURF2 SH3GL1 DBN1 EPRS1 GAR1 HES6 FAM174C ENG FHL3 NDUFB6 MEF2D SYCP2L AARSD1 KRT18 MEPCE MIIP BUD23 DOHH C11orf68 CAVIN1 DOK1 C19orf25 ITPA RPL18A ADAMTSL5 IGFLR1 CEBPB SYDE1 CLMB CCNI PTMS PPAN MRPL55 DNPEP FKBP8 TGFB1 WDR13 SMPD2 N4BP3 MGAT5B CXCR5 ITPK1 MCM5 NFKBIE SCAP MAEA TENT5B MVD RGS3 CTDSP1 DDN ARHGAP39 ZNF408 RFX1 METRN TMEM222 BIVM-ERCC5 CEP95 PHLDA3 RALY LIPG TRMT61A UQCC5 PEF1 ATN1 PLPP4 NGF CHMP6 C19orf53 MLF2 MXD4 LMNA SNRPA WTIP PYCR2 MAP2K3 FCMR EID2 HID1 NPRL3 EIF1AX KLF16 GRHPR MAP3K10 SNX15 TRIM16 HHAT ARMC6 VPS51 SGF29 STK40 OGFR GATA3 ZNF282 VPS37B THOP1 IER3IP1 RHBDD3 SLC16A3 ZNF703 ISOC2 EXD3 EEF1A2 ARID5B KCNK1 HRAS YIF1A CUEDC2 ARHGDIA CCDC66 CSKMT SAMD1 H1-4 NT5DC2 TIMP1 MVP ALG6 B4GALT2 NEDD8-MDP1 APRT RITA1 UBALD1 NINJ1 UBE2M ACOT7 CCDC71 LRRC15 ORMDL3 RUSC2 ZNF865 POLRMT DRGX CIMIP2C RABL6 ASPNAT VGF CST3 AURKB SWI5 ZDHHC6 MPC1 COMMD4 TMEM79 TMEM201 CATSPERZ LRFN4 GLUL CTSZ MAZ NAA38 SNX21 PELP1 ZNF672 KAZALD1 JMJD4 BYSL LASP1 PQBP1 CCNJL PARD6A SUV39H1 ELOF1 TICAM1 GTPBP6 ZBTB48 BCAT2 DHCR7 MAFK METTL25B TMEM54 DMAC2 DNAJB2 OCEL1 TARBP2 CHAC1 RPUSD1 EEF2 POR CDC42EP2 CD24 PRR29 RPS16 PUSL1 TMEM132A WDR83 VEGFB GTF2H2C JUNB CBX6 ID3 CAPN11 PRPF6 ABHD16B FAM222A HDAC7 PRR13 GALE PLIN3 USF2 PRR22 NPM3 SIL1 PRDM12 MAPK1IP1L MRPL38 CPAP PCSK5 GPKOW CHST12 ARFRP1 MAF1 TNFSF9 RPL28 VEGFA INPP5K PSENEN SMTN INAFM1 PRDX5 SSNA1 PDK2 SDC1 MAX CLDN19 ISCU RABAC1 SLC52A2 ZNF775 MCMDC2 SRRT NDUFA13 CPTP ATP6V0D1 NDUFS6 ETFB TK1 NDUFS8 RCN3 KAT5 THOC6 HUS1B SEMA6B ADRM1 NRGN SPANXC RTN2 KLHL22 ECH1 CTF1 CCNO MRPL57 RPL18 ATAD3A CBX4 MAT2A FAM43A NQO1 GPX1 CERS1 ZNF593 CLIP3 EMC6 CDKN1C CSRNP1 SLC39A3 PEX6 NELFB HAPLN3 KIF15 HROB SERINC2 SMPD1 MINPP1 DEDD2 KEAP1 FARSA ORAI3 GAS2L1 TBCB DISP2 ACY1 C8orf58 CHMP1A GADD45B ESS2 ITPKA PHLDB3 CNN2 FGFR3 THAP7 NFATC3 ACBD4 TMEM102 SIX5 BRF1 NUDT14 OBSL1 SNAI1 COPE SLC39A13 HS1BP3 TCF3 CYBA DLK2 COMT TGIF2-RAB5IF FDX2 SAYSD1 ANKEF1 IMP4 SMARCB1 ZMAT5 SPATA2 KIFC3 GFOD2 CIZ1 RNF113A SPHK2 RNPEPL1 LAMTOR1 UBXN6 KIF17 AP2S1 MTX1 BLVRB RTN4RL2 P2RX4 KHK COQ4 H2AX TRAF1 WIZ ECSIT CTXN1 RRAD NUDT1 GHDC BAX SH3BP1 MAP1LC3B2 CORO1B IL32 ALKBH5 ABHD4 ASB6 NVL MAP3K14 TRIM28 CDC20 HPS6 PRSS3 TPRN SLC39A8 RNF208 PPP4C PAQR7 DDX55 TMED1 UBTD1 SGTA P2RY11 CRTC2 TAF13 BLCAP SPANXB1 NDUFA11 RIPOR1 CLN6 CNP FAM3A BCL2L12 SNTA1 S100A11 ATP5MC3 SHKBP1 MAD1L1 ZNF707 BOLA2B TUBB2A HYAL3 FASTK SFN FOSL1 EGLN2 PCYT2 CFAP410 RELB IDH3B EPS8L1 PPP1R9B NTMT1 NCDN ABHD12 FBXW10B MRPS34 SLC35A2 HSP90B1 LDOC1 TEAD3 IDH3G MRPL28 TOLLIP SLC22A4 ULBP2 ASPSCR1 GMIP NUBP2 PPFIA2 TECR RUVBL2 RPL37 HGH1 APEX2 PRPF19 MRPL4 PAXX INTS6L ARPC1B ZNF71 AP2A1 TREX1 MRPL53 RAD23A SHISA2 LGALS1 CDT1 PPARD RNF187 VMA21 PNN MRPL52 IER2 CTBP1 MRPL10 NME1-NME2 SLC25A5 SHBG OGG1 PEPD DUS3L RPL13A ADPRS COPS9 RCC1L SCAND1 RPL10 SIRT6 LIAT1 ARAF MAP3K11 SPINDOC FDPS PTGES3 ZNF524 PATZ1 LY96 CCNP FPR1 SLC1A5 ANXA8 POGLUT3 GMEB2 MED26 PAGR1 TMEM208 GATA6 XRCC1 GSTM4 ASAH2B FBXO6 FAM184A YTHDF2 CTDP1 MAFF ZSCAN22 MAN2B1 DPF1 JUND PLOD3 GLI4 H3C2 RAB40C FAU NAA10 TADA3 ZNF385A ICAM3 FAM89B ALG3 AGAP2 SLC25A41 DLGAP4 MAN1B1 CNPPD1 RSRP1 SNAPC2 ISYNA1 TCEAL3 GIT1 NUDT8 FTL DHX34 PFN1 DCAF15 PLA2G4D TMEM52 CD151 PLBD1 ZGPAT C1QTNF9B MMP3 PNISR SERPINE1 TMEM92 GJC2 VMA22 IPO4 HNRNPA0 GADD45GIP1 TPI1 UCP2 PABIR1 PANX2 MYL6B TIMM17A PTPA ARHGEF18 BCAT1 PROSER2 NOB1 WDR19 CREB3L1 NKX3-2 DENND2A APOE EIF1B GFER COA6 SERF2 ZNF700 CCM2 EPHB4 ZNF362 TSR3 GPAA1 ARL2 GNB2 MYLIP CD320 TSC22D4 LAMA3 SMPD4 ECM1 PTDSS2 TLCD1 DAD1 PNPLA2 GTF2A2 MRPL54 ATG10 RHOV MRPS2 BOLA2 CLEC2B C19orf47 ROMO1 TMEM191B ZNF18 ELL WRAP53 ATP6V0E2 RPS5 MARCHF4 NOL3 TM4SF19 SRP9 HSD3B7 TGFB1I1 PPIG ANAPC13 TRAF7 SDSL TEAD4 PEX14 DPM3 XRCC3 BBC3 LGR6 TMEM11 RBM15B CLDN15 RPL17-C18orf32 AKT1 WDR74 KDM8 AGBL2 RTL8C PCNX3 SQLE SH3BGRL3 THBD RNPS1 CAMSAP3 NDUFC1 ARMCX2 POLD1 DUSP23 SLC29A2 ZNF114 ERG28 SMG9 METTL18 BANP PALM PIGY MARCHF9 IGSF8 ZNF48 PGF SIX1 BTN3A1 GLRX5 PIAS4 UNC45A ZBED11 FADD CAPN1 DNLZ NDUFAF7 IL1B PRDX2 TWF2 CHPF2 ZMYND10 PER1 OGFOD2 WDR25 PIK3R2 WNT5B FZR1 RPS14 TAGLN SNX8 BOP1 HFE ALDH16A1 UQCR10 HM13 CARHSP1 DAPK3 RIC8A HDDC3 FOXP4 TELO2 CDK2AP2 UROD CA11 DGKZ DMWD MIB2 RELA PBXIP1 ENDOG SNAI3 TOMM40 SHISA4 MARCKS RASGRF2 HMGCS1 SECTM1 FAAP20 MT2A IDI1 BRMS1 TRAP1 PKP3 INO80E MAU2 CORO1A PDXK KDM4B DUSP7 CLDN9 ERCC6L PRR14 H2BC3 TMEM184B SCAMP2 THAP8 GBP2 SLC35A4 FBXW9 GPSM3 TBL3 CIAO2B RPP25 B3GAT3 FAHD1 DTX2 RBM10 PTGES ZNF205 PNPLA6 KIAA2013 CHD1L MYG1 ARL8B NR1D1 PDAP1 AP1M1 PAK4 CHPT1 ALPK2 GMPPA SLX9 C6orf132 ADAM15 SQSTM1 CDC34 BIN1 NEK6 PPP2R1A EXOSC5 LIMK1 METTL27 NAGS GNRH1 PSMC3 RNF26 ARAP1 DPH2 AAMP PYCARD FURIN SPSB1 EBP ABHD12B GAPDH DPP3 NCKAP5L ZNF319 PHKG2 HMOX1 BICRA WBP2 TTC13 NAGK ATP6AP1 FOXA2 NXPH4 NUAK2 ASL PIM3 EIF3C CSK ST6GALNAC6 SEC61B TOR4A NCS1 TSSC4 PLEKHF1 EIF3G LYPLA2 CHLSN MBD3 DYNLRB1 CENPM PSMA7 FBXO43 DYNC2I2 ZNF558 IFFO1 MOSPD3 RNASEH2C FASN AKT2 MYPOP UPP1 ETHE1 RPS3 TEX264 PDLIM4 RBM42 YIPF2 ZACN GUK1 ZFP36L2 CLN3 PRCC ERF ARMC7 PITX1 ZBTB45 TESK1 ALDOA NSUN5 TSPO CIAO3 ATAD3B TUBB4B EEF2KMT FIBP ZBTB17 BTBD2 IGFBP2 TBPL1 CEP15 RAB1B CYB5R3 UBA52 FAM171A2 PDGFA NELFA GTF3C5 WDR18 PGAP6 SEPTIN1 RAPGEF3 TIMM13 PLEKHM2 KRT81 RPS2 SOD3 SBSN THEM6 APBA3 RCAN1 GRWD1 INTS15 BACC1 TBC1D10B RIN1 INTS5 PARP10 B9D2 ITPKC DHCR24 INPP5A BAK1 BORCS8 NUTM2G CPLX1 NDUFS7 ATP6V0B IFI30 IL36B STXBP6 ENO1 PGP SC5D KIF1C ZNF2 SPCS1 LDLRAP1 PACSIN3 LRRC61 POLR2E SOX4 SYNGR2 CCDC9 DDX49 SLC66A1 SDHAF4 DEXI UCKL1 MRPS12 DVL2 DDX39A MRPL2 TMEM109 VPS28 SYNJ2BP-COX16 GNAI2 MRPL41 PML FIZ1 TST CTSD SREBF2 NUDT16L1 RPLP1 DCXR NDUFC2 PKMYT1 GRAMD1A ZNF580 TIMM10 AKAP17A RNF126 GTPBP8 PNRC1 RGMB FIBCD1 CFH SLC4A2 GPR137 GET4 ETV6 CHID1 CDR2L CCS MPV17 TRIP6 PSMF1 AP1M2 PPP6R1 COX8A SRF PAFAH1B2 U2AF2 MICOS13 TOX2 KCTD13 ARID5A C1orf56 NOSIP PAFAH1B3 DLG2 POLR2I CHIC2 MED11 NOAZFP TP73 ARMC5 PIGQ TPRA1 MRFAP1 DDRGK1 YJU2 RNF31 IMPDH1 SORBS3 TMEM230 CYSTM1 PMEPA1 SLC6A8 PUS1 SHARPIN POP7 HIRIP3 QTRT1 HHLA1 LRP3 NCAPH2 RPS21 MED16 MPV17L2 DMAC1 CFL1 TMEM97 CKB MYL9 TXNRD2 RGS19 MVB12A EGFL7 RRP7A PPP1R13L RABEP2 TAF6 CHPF SURF6 FKBP1A RBM38 ZNF444 LRPAP1 NCKIPSD SLC25A1 ZNF526 TRIM54 ASPHD1 ARC TNIP2 PHPT1 BLOC1S3 CCDC86 TANGO2 NCLN ARHGEF1 PLAAT3 SLC75A1 RPUSD3 MILR1 ADISSP CAMK2N2 HSPBP1 MTCH1 ZNF777 KLC2 UBE2D3 SOCS3 LSS PLPP3 LHFPL5 SERTAD1 RNF167 R3HDM4 DHRS4 BCKDK SIGMAR1 RPL12 SLC25A19 SMAD7 WDR41 EMD LMAN2 ELFN2 MSMO1 OGFOD3 BTBD6 FLYWCH2 RHOBTB2 FPGS SLC37A3 RTL8B HS6ST1 ZNF446 MB21D2 CDC42EP1 FKRP CD81 CACTIN PLPP2 UBE2S CCND3 HS3ST1 TUBG1 ATXN7L2 WNT9A TBXA2R ZNRD2 CDIPT NFKB2 ZC3H4 AKIRIN2 H3C3 RIOX1 NUDT22 PSMD1 PWWP2B SLC25A10 ARPC4 KATNB1 DBNL TBC1D17 KRT17 PPAN-P2RY11 DNAJC2 SLC6A14 PDGFB MMP1 ZMYND19 HSPB1 ST6GALNAC5 H2BC11 GLYAT ZNF324B ABHD14A EML2 POLR2J RNF168 PC MCOLN1 LRCH4 ACD RPS28 CLPP KCTD17 IFITM2 NAA60 MLST8 EFHD1 AK1 HEXIM1 THAP4 FAM234A DDX54 RANGAP1 ZFPL1 MAFA IRF2BP1 FSTL3 H1-2 NACC1 POLR3H FZD2 PIH1D1 C11orf96 RIN2 TBC1D2 ACAT2 EPHX1 METTL26 STARD3 FUCA1 PTBP1 SNRNP70 TEDC1 CISH H2BC12 UBE2D4 ENDOV TUBA4A IFITM3 LPXN POLD2 TRAPPC1 ZNF296 IFRD2 ATP13A2 ATP5MC2 ERP29 H3C15 CCDC18 TMEM120A UQCC3 YPEL5 AGPAT2 DGCR2 NSRP1 COMMD6 GTPBP3 SLC38A12 MPDU1 AKT1S1 CCDC97 HSF2BP NSDHL SH3BP5L ARF1 CEP131 SSBP3 RNF40 SERPINH1 IDH2 CC2D2B NOP53 STK32C E2F1 ARL8A TMEM141 GBA1 SYMPK F2RL1 ST6GALNAC4 CENPB EHMT2 NIBAN2 FBXW5 SLC39A4 TH GRN ZNF579 ATP5F1D CTDNEP1 FBXO9 HTRA2 TBC1D24 CITED2 ABCF3 OSR2 REEP4 PMVK NFKBIB VAT1 IKBKE PPP1R15A NHSL3 REXO1 TIGD5 ATP6V1F MSX2 NAPA VPS18 RAB5C MAPK8IP1 PFKL TSPAN3 FBXL19 CYP4V2 DAZAP1 MARCHF3 MEMO1 RCE1 OSGIN1 MED25 MYOZ3 MTSS2 TKT PLB1 THOC3 TIMM44 GSTP1 ZYX NDUFB7 IRF3 MVK ZNF628 GNA15 PDLIM2 RELL2 TMEM205 BEX3 ALDOC EFHD2 HSD17B1 SLC2A6 MCRIP1 TOP1MT RAB3IL1 MDH2 RPS6KB2 STAP2 RAC2 H3C14 PEMT SCO2 XKR8 NT5DC4 HMGA1 COPS6 RBM14 RHOC HCFC1 GPN3 PRMT1 DRG2 ALKBH4 ZNF625 MYO18A HK1 DLX2 AVPI1 ETFRF1 NDUFAF3 CCDC71L ZNF787 CRIP2 PTPRR DDX5 NOC4L GRINA PRMT2 LMF2 LUC7L3 SF3A2 TMEM177 RPLP2 GPS2 HPGD ATG4D PTGES2 PPP1R3F ZNF768 ATG101 ALAS1 SNU13 ACO2 GLMN PRAF2 KRT19 HCFC1R1 CTU2 CDK9 DHX32 LONP1 IRF9 EPN1 NRM VCF1 RHOG PDXP NHERF1 CLUH ADM KRT7 DKK1 TUT1 ZMIZ2 TRAF2 TSLIG3B CDA TMCC2 LRWD1 SLC10A3 PCSK9 ARHGAP1 PAF1 FBRS PRKCSH NOC2L TXN2 HACL2 GIPC1 PHLDA1 TRIM11 ETV2 DCTN1 EMC10 NDUFA7 CNOT12 FXYD5 H2BC13 MFSD2B TSR2 MOB2 RNF25 G6PC3 KLHL21 MEA1 CXXC5 FAM220A BSG CRB2 C12orf57 ALYREF NOX1 PSMD3 PDLIM7 MRPS18A IL18 WDR83OS NANS LAGE3 TBPL2 LAMP1 ARRDC4 MYO7B AP5B1 SACK1G ZNF668 DAB2IP RANBP3 XAB2 IRAK1 SCLY COMMD5 STRN4 GCAT MPLKIP KTN1 MRPL23 LAMA4 BAIAP2 MRTFA C11orf91 GPATCH3 GJB3 RNF220 GPX4 SPHK1 PPP1R12C EIF3I GNA11 MBD6 CCDC124 UBC RPL8 RPS27 TDRD3 TMEM33 PUDP TSC22D3 CDK2AP1 SNRPE SLC61A1 ACTG1 XAGE1A MFSD12 SLC25A23 PCDH12 BANF1 H3-3B SLC25A22 B4GALT7 CACFD1 ARID3A POLD4 GRK6 PPDPF QSOX1 CDC37 CLIC3 KCTD11 XYLT2 TAX1BP3 ACTB NID2 TMEM86B HAUS7 NDRG1 GAMT AGAP3 CYP2S1 TBR1 SLC35C1 ZNF414 AGFG2 PRKD2 TMEM53 APC2 RAB35 PKN3 TAB1 GATAD2A HIGD2A B3GALT6 AIFM2 SERPINB1 NTHL1 ECE2 MAGEF1 SDF4 IGSF5 COTL1 MTFP1 TIMM17B BCL7B ZSWIM9 NAB2 BRAT1 COX17 KLHL25 TRMT112 GNB1L RPS19 TIMM8A SPNS2 H2AZ1 ARHGAP45 TUBA1B CCDC150 MLLT1 PLAC8 GDPD5 MEST OST4 QDPR ESRRA NDUFV1 ANKRD1 SLC25A6 SLC25A39 MMP17 MAP2K2 STXBP2 AIP BCL6 SART1 PIWIL2 MGAT1 G6PD ADCK2 ABHD17A S100A6 COL6A2 CACNA2D4 PES1 SPATA2L KRT8 SUN3 AKAP8L AMPD2 FDFT1 SLC25A11 ARGLU1 DPM2 MAGEC2 FAM110A DVL1 NHERF2 NATD1 TUBB3 FADS2 POLR2F IER5 OVCA2 OCRL

Column: 41598_2018_35968_MOESM3_ESM.xlsx-gene_list-Apoptosis
Caption: Supplementary Data Set
Genes (30): PTK2B FAF1 CIAPIN1 DAXX MUL1 FOXL2 PSEN1 TRAF1 BAX SLK UBE4B OSM PPP3R1 TP53AIP1 FAIM SIRT1 NLRP3 CTNNB1 COL4A3 PAX3 ELMO2 JUN GRIK2 ITGB2 NME6 SLC25A6 MCF2 EPO TNFSF13 RPS3A

Column: 41598_2018_35968_MOESM3_ESM.xlsx-gene_list-Cell_Cycle
Caption: Supplementary Data Set
Genes (30): CCNE1 MAP3K11 DMC1 TNFSF13 PARD6A RBBP4 CUL3 ZMYND11 CXCL8 CTNNB1 DAXX PCNP INCENP RASSF4 RGS14 MIS12 BANP TEX11 CIT PA2G4 TDRD1 SMARCB1 TUBB1 SKP1 CDKN2D PSMC4 EGFR NPAT ANAPC13 KATNB1

Column: 41598_2018_35968_MOESM3_ESM.xlsx-gene_list-Cell_Death
Caption: Supplementary Data Set
Genes (30): PSEN1 DAXX ELMO2 MAP3K11 CDKN2D TGM2 ZMAT3 PPP3R1 MYC MUC5AC JUN FAIM OSM TP53AIP1 KCNC3 CIAPIN1 KRT20 NME6 PAX3 MUL1 ATM TRAF1 SLK XIAP GRIK2 MCF2 BAX PKM FOXL2 UBE4B

Column: 41598_2018_35968_MOESM3_ESM.xlsx-gene_list-Cell_Motility
Caption: Supplementary Data Set
Genes (29): PTK2B NDE1 GFRA3 EDN2 SMCP PAFAH1B1 CXCL3 LTB4R2 YWHAE TGFBR1 SMO TNFSF13 SCNN1B CORO1A DNAAF2 SELPLG SYK ASTN1 SCARB1 RPS6KB1 PSG2 PEX5 TNF SHH NCK1 B4GALT1 VAV3 HMGCR SCYL3

Column: 41598_2018_35968_MOESM3_ESM.xlsx-gene_list-DNA_Repair
Caption: Supplementary Data Set
Genes (29): APEX1 SMC5 TREX1 DDB2 SFPQ TNFSF13 UVRAG RAD17 XPC RAD52 CEP164 DCLRE1C MUS81 CRY1 UNG UPF1 SIRT1 MGMT EYA4 ATXN3 ANKRD17 POLD4 CCNO NEIL1 APTX HSPA1L XAB2 RAD23B SOD2

Column: 41598_2018_35968_MOESM3_ESM.xlsx-gene_list-Immune_Response
Caption: Supplementary Data Set
Genes (30): PGLYRP1 KIR2DS1 VTCN1 PSEN1 EXOSC9 HLA-DOA IL36R IL9 KIR2DS5 IL2 CPLX2 OSM BCL3 S1PR4 NFKB2 TNFSF13 PGLYRP4 AZGP1 LILRA4 LYST SPN FCGRT LILRB4 APOA4 MAVS CMKLR1 PRG2 EBI3 MLH1 CRISP3

Column: 41598_2018_35968_MOESM3_ESM.xlsx-gene_list-Phosphorylation_1
Caption: Supplementary Data Set
Genes (30): TYRO3 MAP3K14 ERC1 EPHB6 TNFSF13 AGK CSNK2A2 TWF1 CAMK4 TGFB2 RPS6KB1 TNK1 NDUFA2 FES CDK16 RPS6KA2 SCYL3 TRIM24 IKBKB LMTK2 TNIK RIOK2 SMAD7 MUL1 TOP1 MAPK7 CAMK1D MAPKAPK2 BCKDK ALPK3

Column: 41598_2018_35968_MOESM3_ESM.xlsx-gene_list-Phosphorylation_2
Caption: Supplementary Data Set
Genes (30): PSEN1 PNKP DAPK1 ADRA2B CDK17 PRKCA PLA2G1B SRC OSM CCL11 NPR1 NTRK1 SLK PSKH1 GRK6 CDC42BPB MUL1 PIK3R1 CIT FLT4 TNFSF13 PTPN11 EPHB6 F2 LPAR2 EGFR STK38L PTK2B PDE6H PIK3CB

Column: 41598_2018_35968_MOESM3_ESM.xlsx-Sheet3-Unnamed_1
Caption: Supplementary Data Set
Genes (194): MAVS ZMYND11 TRIM24 IL2 IKBKB UNG PRG2 SRC CSNK2A2 KCNC3 LYST AZGP1 PGLYRP1 KATNB1 TDRD1 ITGB2 SCARB1 PLA2G1B SKP1 PKM KIR2DS5 COL4A3 HMGCR NPR1 UBE4B MLH1 APEX1 MAPK7 BAX TP53AIP1 CAMK1D CXCL8 NEIL1 NLRP3 BCL3 NME6 NCK1 ATXN3 PAX3 FAF1 OSM FLT4 LPAR2 RAD17 SCNN1B SCYL3 AGK BANP DMC1 VTCN1 SHH MAP3K11 TWF1 FES XPC RIOK2 JUN CMKLR1 ATM HLA-DOA CDK17 NDE1 PCNP IL9 TNF DAPK1 ANKRD17 PSMC4 NPAT XAB2 ZMAT3 HSPA1L LTB4R2 NTRK1 CAMK4 SLC25A6 UPF1 B4GALT1 TUBB1 MAPKAPK2 EXOSC9 PNKP LMTK2 PSKH1 ADRA2B CCNO CUL3 SPN MYC MUS81 SOD2 GFRA3 RASSF4 SLK PSEN1 EYA4 TREX1 ALPK3 SFPQ CCNE1 CTNNB1 RPS6KB1 VAV3 DNAAF2 PA2G4 SIRT1 KIR2DS1 ERC1 PIK3R1 SMAD7 SMARCB1 RGS14 DAXX BCKDK CCL11 RAD23B DCLRE1C TGFBR1 PIK3CB DDB2 TYRO3 TRAF1 ANAPC13 PGLYRP4 APOA4 EPO PARD6A PPP3R1 CEP164 PAFAH1B1 TOP1 APTX XIAP KRT20 FCGRT PDE6H NFKB2 ASTN1 POLD4 FAIM LILRA4 YWHAE F2 MUC5AC IL36R MIS12 RAD52 STK38L RPS3A CXCL3 LILRB4 TGFB2 CDKN2D CRISP3 TNK1 INCENP EBI3 TGM2 MCF2 PRKCA CIT FOXL2 MGMT SMC5 UVRAG CDC42BPB PSG2 NDUFA2 CIAPIN1 MUL1 GRK6 EDN2 PEX5 GRIK2 RBBP4 PTPN11 S1PR4 CRY1 CPLX2 ELMO2 PTK2B CORO1A TEX11 CDK16 EPHB6 RPS6KA2 MAP3K14 EGFR SELPLG SYK TNIK TNFSF13 SMCP SMO
